Paper: PMC4703860
Source: Rummagene, which extracts columns of genes from supplementary tables. Genes are given as human symbols even where the study used another organism, and not in the table's order.

Column: ncomms10206.nxml--Locus
Caption: newly identified protein-altering variants showing independent associations with lipid traits also influenced CAD risk (**Table 3**)  CAD case–control association analysis for all protein-altering variants with independent associationAPOA5CETPLDLRPCSK9APOBPKD1L3PNPLA3
Genes (7): APOB, APOA5, PCSK9, CETP, PNPLA3, LDLR, PKD1L3

Column: ncomms10206-s2.xlsx-Suppl_Data_1-Supplementary_Data_1_Conditional_analysis_for_all_loci_attaining_exome-wide_significance
Caption: Supplementary Data 1Conditional analysis for all loci attaining exome-wide significance
Genes (18): LIPC, APOE, APOA5, GCKR, DOCK6, CETP, CELSR2, APOC4, ABCA1, MLXIPL, LPL, PCSK9, PNPLA3, APOB, TM6SF2, LDLR, PKD1L3, DOCK7
